Paper: PMC10624908
Gene lists read by software from the paper's tables and supplementary files (Rummagene). Names were converted to human gene symbols, whatever the organism studied; row order is not kept.

Column: 41467_2023_42683_MOESM4_ESM.xls-Sheet1-Gene
Caption: cells and employed quantitative proteomics to analyze the co-IPed proteins (Fig. 5a, Supplementary Data **1**)  Supplementary Data 1
Genes (2097): EIF3K, PSMD7, SDE2, POLR3B, STRN, ATP6V0A1, REEP5, VCP, NOC2L, ATP2B1, HLA-A, ATP6AP1, HTATSF1, SLC27A4, DPYSL2, CTPS1, COX20, ARV1, PFN2, RPL7A, MAGOH, RIOK2, ACOT8, RARS2, RAB10, MCM2, HNRNPH2, KIF11, UBR5, PIGH, NDUFV2, PPAT, ERCC6L, PEF1, NUFIP2, ENAH, DRG1, CNN2, TBCD, GNB1, PDCD6IP, USO1, RNF20, PSMC6, RPS26, DDHD2, HDAC1, DDX41, STX5, OXA1L, LMAN2L, MYH10, MBOAT7, IBA57, ANKRD17, CHERP, PPIA, TM9SF4, SNX7, CKB, MAP4, PTPRF, SRP72, ALDOA, IDH3G, HMCES, RAB2A, MRPL39, ADRM1, AS3MT, SERPINB1, KIN, RCC2, MVD, PDIA4, MARCKSL1, IARS1, SMYD5, DNAJB12, SEC23A, RAVER1, CTNND1, FAU, SLK, USP22, CIAPIN1, KHSRP, VPS35, THOP1, EPHX1, PPP2CA, PARP1, TRIM25, LEMD3, ATP2A2, MTMR1, MFF, GLG1, MAEA, IMPDH1, COQ8A, OCIAD1, RPS15A, ACTL6A, PJA2, MIA2, UBTF, INPP5K, OGFR, HADHA, MPP1, PSMA5, EGLN1, MCCC2, RPS3, SLC7A5, NOB1, VKORC1, TRIM4, CARS1, RPL21, NPC1, EIF4G2, HNRNPLL, SFXN4, HNRNPUL1, RRM1, KIF4A, RPS24, TP53, RPTOR, LSM12, HMOX2, RAB3GAP2, PMPCB, SNRPE, RAB13, CPNE7, ABCF1, NAA15, PPP2R2A, TOR1AIP2, RPS2, PITHD1, RETREG3, CCNB1, PRKAR1A, PEPD, PLS3, MOGS, ITPR2, TBC1D4, TTC4, LARP4B, ACTR10, UNC45A, POLRMT, STIM1, DSTN, ABCD3, XRN1, LAS1L, TRIM32, CKAP5, AMMECR1, NAA10, H1-4, HDAC6, SMN2, NAP1L4, MAPKAPK3, NONO, SNX1, RHOG, NSDHL, SNX5, TRAM1, ERMP1, ARMCX3, BZW2, SEPTIN9, SPDL1, ATP6AP2, SUCLG1, OTUB1, RCN2, PKM, HSPA8, HNRNPD, MCAM, TM9SF3, NUDCD1, CHORDC1, COA3, BAG6, RANBP1, RPUSD3, NCAPH2, STAU1, NUP155, PPM1G, ABCD1, LETM1, RPL15, SAR1A, ANXA2, NOMO3, HNRNPU, HACL2, EIF2S3, RADX, EIF5A, YWHAH, H2BC12, PURA, VDAC2, UBE2M, PAPSS1, TRIP13, PBDC1, ERCC2, IGF2BP2, MAGED2, STK3, SEC62, MFN2, YEATS4, CAMKMT, SON, STX7, UBE3A, MSH2, GGA2, MDH2, COG7, SEC61B, UPF1, UBLCP1, MEMO1, LSM14A, CWF19L1, SLC25A6, NEDD1, AARS2, RPS8, SARNP, COX7A2, RNMT, SNX4, LARP1, CSE1L, SEC61A1, TARS1, NCAPG2, NDUFB9, GART, HEXIM1, UBE2Q1, CHP1, CUL2, NACA, PFN1, TCERG1, TLN1, AFG1L, KDM3B, DIAPH3, ATAD3A, PRPSAP2, TMEM43, DHODH, MOB4, ATP11C, SACM1L, AGK, RPS7, ANXA11, MPG, NT5DC1, F11R, HNRNPA2B1, PAICS, HOXB9, ATP2C1, LDHB, CMAS, SLC33A1, NDUFA8, TAB1, MCM6, RNF214, SMARCB1, RPS27, RNF114, RAB3D, GALK1, SCD, PCBP1, NDUFB5, REL, NUP107, RPL12, VPS28, ACBD3, WDCP, DNAJA3, EMC3, GLRX3, PSMD13, TARBP1, SNRPD3, RNF135, PDIA3, FUBP3, PRDX1, AIFM1, EXOC5, TFG, LTN1, SEC63, CLASP2, SIAH1, ZC3H15, PPP2R1B, PLPBP, TIPRL, AKAP1, FLCN, FAF2, R3HDM1, PSME1, RPN1, DYNC1LI1, UPP1, AFG2A, PGAM1, NCAPD2, WDR91, DYNC1I2, SEL1L, SAMHD1, C8orf33, YARS1, PSMC3, CLPTM1, SHC1, MTAP, HSPA6, GEMIN5, G3BP2, IGF2R, GTPBP4, IMMT, RPN2, H4C16, CDK9, NFKB1, GK, MYD88, ENDOD1, AIMP2, VASP, TRMT1L, TMED10, XPO5, PSMC1, PSMD12, FAM120A, ALDH3A2, YIPF4, KDELR1, TRIM65, ATAD2, NSUN2, ECE1, BRAT1, YWHAZ, NCAM1, TTC1, ELAVL1, EIF4ENIF1, ABCB10, DIS3, HEATR3, PODXL, EFNB1, ALDH7A1, FAM114A2, C1orf198, XRCC6, ATP2B4, PPP1CC, SASS6, MTPAP, HPS6, PTPN9, MCL1, TIMM17B, CUL1, RRP1B, RAB5B, SRP14, SEC16A, TMPO, ELP2, INTS7, GNB1L, DPM1, FLOT2, NME7, EIF4A3, TRIP12, PDCD2L, CAMLG, KPNA2, RPS27A, BIRC6, LMAN1, CDC20, PPFIA1, CENPM, HNRNPR, SMC2, MTERF4, TOMM70, UBE2O, BUB3, NTMT1, RTF2, STIP1, USP15, DUT, RPL18A, COG8, PARS2, GSR, MCMBP, LMNB1, SH3PXD2B, PGAM5, SYVN1, AGPAT1, FAM50A, DNAJC2, HSD17B10, OGT, FECH, COPG1, NARF, TARS3, TBL2, COG4, TRIM33, NUCLEOLIN, DDX1, PRKAG1, SMC4, ATL3, SH3GLB1, IDE, MPZL1, RHOT2, TMEM245, BZW1, NOL11, NRAS, PLA2G4A, YBX3, MTARC1, RPL18, ATP1A1, LRRC40, PSMD14, MT-CO2, PTPN1, SERPINH1, PLSCR1, PKN2, KLHL23, PRPF8, GGCT, CPT2, MACROD1, CSNK2B, RAB14, TUBB4A, ATAD3B, MLEC, CDK2, METTL2B, RAB21, CTU2, NUP188, MRPL12, SPTAN1, CAND1, COPA, CHAC2, EMC8, CSTB, ACSL3, RUFY1, EIF2B5, GOLGA2, GGCX, PMPCA, PSMD2, HM13, FIBP, DIAPH1, DDOST, XIAP, SUGT1, EZR, HSPA9, PRRC2C, MIS18A, MGME1, SYNGR2, PPIL2, MSH6, MRPL11, FAM3C, MCUR1, FADS2, HDAC10, STK26, TLE4, RBM12, UFL1, MIEF1, EMC7, DBN1, RANBP3, UIMC1, MRPS35, BTAF1, RBM39, ABCC1, HADHB, ACSF3, ROCK1, RPL10A, YTHDC2, MGAT2, MTHFD1, THNSL1, CHKA, AFDN, RAB5C, NUP133, EIF3A, STRN4, TMEM106B, OLA1, MTX2, JAM3, NUP98, CSK, RPS15, NDC1, HACL1, ANAPC10, TCOF1, ATXN10, KARS1, GAPDH, RSAD1, CS, DHCR24, TARDBP, TDP2, PITX1, UQCR10, RRAS2, UQCRFS1, RUVBL2, SMPD4, LSS, DECR2, HNRNPDL, AGPS, ACACA, TMED4, SEPTIN11, ARFGEF2, HAGH, DNAJA2, HSPA5, RPS20, MRPL38, SSR3, CAPN2, SMAP2, GRB2, HCFC1, HMMR, NCLN, LUC7L3, SFPQ, PSMA4, CD9, LRPPRC, CDC23, STEEP1, GALNT7, FN3KRP, COPE, CYFIP2, MAZ, DNAJC19, OTULIN, WASF2, UQCRB, EDC4, PRPF19, ACTR2, ATP5F1E, ESYT2, PTBP1, IFT74, CPSF7, RPL14, EI24, CDK5, CARNMT1, ENY2, CBR1, HCCS, BCKDHA, PEX14, GOLIM4, DYNLL1, CLASP1, HLTF, USP24, EEF1D, INTS13, ATP5MG, OBI1, TRMT2A, SUMO1, NME3, PARK7, TFAM, ENO1, COPS4, FXR2, RPS29, ATP5MK, RFC4, PTRH2, AP2A1, RPL8, NDUFS5, SLC3A2, DDX6, UCK2, RPRD1B, VAMP3, NT5DC2, MRPL44, KIF2A, PABPC4, G6PD, TBCE, UMPS, CHCHD6, DSC3, SLC7A2, DHX15, CUL4A, SLC25A12, ALG13, BPNT2, CALCOCO1, GSK3B, SCAMP2, RPL30, CSNK1E, GNAI2, ATP5PO, GCDH, ARPIN, SRPRA, CDC73, PRDX2, SCCPDH, MCM5, TNPO2, ZCCHC8, CASP2, MRPL1, ISYNA1, RPS19, NUP85, TOR1AIP1, TMED5, TTLL12, EIF2B2, RANBP2, ATG9A, NUDCD3, MRE11, DNMT1, SSB, CTBP2, TNRC6B, GEMIN4, HELLS, TKT, RPL27A, GHITM, COXFA4, TMEM9, GADD45GIP1, PRPF3, TK1, CNOT10, SHB, ARMC6, ACLY, STX18, HPRT1, GDI2, MMS19, GET4, TMEM109, RPP30, SPTLC2, PRKAR2A, PRSS3, MAGED1, NDUFB7, LAMP1, SNRPB, RPIA, RPS10, CRYGD, MRPS26, CUL3, ATP5MF, CAMK2G, MIF, TMED9, TRAFD1, UQCRC1, PDE12, CD2AP, DDX20, VRK2, RPL35, MAPK14, STUB1, TUBB3, SLC25A22, SAAL1, ZNF318, CKAP4, TSPAN6, RPS25, GCLC, IGF2BP1, PCID2, IPO5, IPO8, RFC3, SESTD1, LMAN2, POLDIP2, HSP90AA1, EMC1, CCDC6, LAMP2, IGSF8, IKBIP, KAT8, PFKFB3, MRPS27, USE1, BCS1L, THEM6, MARS1, DNM1L, IVNS1ABP, HNRNPC, KLC4, MARCKS, SAMM50, GLDC, RPS11, POLR3C, ATP13A1, CCT6A, COPB2, COPG2, STOML2, ATP5ME, BAG2, ATP1B1, DNAJB11, TIMMDC1, GMDS, ERLIN2, BCAS2, AP2B1, RPS21, SKIC2, CCT7, SMC3, GNL3L, TUBA1C, IQGAP1, KAT2A, SUSD5, CAPN1, SIGMAR1, LANCL2, FIGNL1, DNAJC7, PITRM1, RPS13, HNRNPH1, RHOA, RFC2, NCKAP1, NUP210, RAF1, EEF1E1, DNAAF5, RPL24, RAB24, FLII, STK38, EIF3CL, RIPK1, HSDL2, GOSR2, ATXN2L, RRM2, PDHX, KLC2, SPTLC1, DYNC2H1, PRPSAP1, CCDC167, SLC25A3, IPO11, CDC45, CTNNB1, HAUS6, PPP2R1A, AURKB, CAPRIN1, ARPC3, SCO1, TRIP6, SEC23IP, PON2, RACK1, RARS1, RAB5A, GLUD1, TXNDC5, SMARCC1, XPO7, TIMM44, VAC14, EXOC3, MCM7, ILF3, HAUS8, PTDSS1, ADPGK, ITGB1, RPS18, GOLGA4, CNOT12, CERS2, CTTNBP2NL, EXOC8, RPL36, RAE1, TIMM50, KIAA0930, DDX39B, TMX2, MYO1B, RPS28, CYB5B, ITPK1, PREB, RNF2, XAB2, PML, C2orf69, CCT4, TOMM34, COPS2, KEAP1, DICER1, IDH3A, PDS5A, CIP2A, PLK1, SEC24C, PRPF31, TCEAL4, NTPCR, FAR1, CPSF3, FNDC3A, EIF2B4, KDM1A, RNF25, RCN1, SPAG5, METTL3, CTNNA1, SLC25A11, SPCS3, NADK2, IDH2, AIMP1, IDH3B, GTF2I, PI4KA, FLNB, PRKCSH, GOLGA5, ZZEF1, RIPK2, COX6C, VAPB, CLPB, LAP3, BNIP1, SLC25A10, TIA1, GOSR1, MRPL19, ATP5F1B, SEC31A, CLPX, CAPZA1, RBM4, DENR, SCAMP3, GNPAT, CNN3, SLC16A1, RPL37A, COPB1, NOSIP, NDUFB6, YIPF5, GJA1, STX6, STRAP, EXOC1, DDX5, ZFR, RRP15, PRIM2, SLC26A2, GIGYF2, PPA1, QSER1, MATR3, RAB4A, MVB12A, MDN1, SRP19, SLC25A24, AP1B1, EIF3L, CEP44, DCTPP1, MAPK9, VAMP7, PRMT5, TBCB, GTF3C3, RTN3, TMX3, EXOC7, H1-10, HK2, MGST3, SLC38A1, CWC15, KIF1B, LOC100653049, PRIM1, UBA5, ZWILCH, NAT10, UBAP2, CD151, EFHD2, USP9X, GPS1, NACC1, MRPS7, LRATD2, CTTN, MKLN1, TXLNA, MRPS25, FANCD2, FLVCR1, NKAPL, B3GAT3, RPL29, YWHAG, OPA3, DAZAP1, TCF25, RPS3A, PRRC2A, RPL4, CELF1, SF3B3, RTCA, CPD, GAK, ILKAP, SARS1, FOXRED1, CNP, PUM1, INPP4A, VDAC1, MTA3, MRPL18, TTK, UGDH, TUBB, RAB8A, PYCR3, ARPC2, EP300, TMED3, CCDC47, G3BP1, PSMC2, STRIP1, MOV10, LCMT1, ARCN1, OAT, CKAP2, AKAP8L, SDF4, CHEK2, AGFG1, AMFR, AP2S1, UFD1, NNT, RBPJ, USP10, RALA, CUL5, KIF5B, VPS4A, SRRM2, RPLP2, SNRNP70, APPL1, EEF1G, STX3, GLOD4, CYB5R3, FDFT1, ECD, SMNDC1, NSUN6, LRRC47, NAV1, NAP1L1, DERL1, KLC1, SLC6A15, ADAR, DHRS7, MRPL3, VPS11, NKRF, PALLD, SF3B6, NPM1, EDC3, NCEH1, EIF2S1, SLC1A5, HSP90AB1, ACTN4, PANK4, SNX6, ESYT1, GTF3C4, GMPS, MAGT1, HDHD3, EIF3E, RBM14, SNRPA1, AP1M1, RPS9, STRN3, TUBGCP2, SH3GL1, PRC1, DCAF8, ALG10, LPCAT2, EARS2, LRRFIP1, HSP90B1, IRF2BP1, PFKM, HEATR1, PRRC1, TMEM38B, SCAMP1, CLCC1, MTREX, IRF2BPL, ZC3HAV1, PLRG1, SLC25A4, SMAD2, TMED2, DTYMK, ANLN, UFC1, CPOX, OPA1, WLS, NDRG1, ARFIP1, NEDD4L, RAD50, RAB32, CACYBP, P4HB, ALKBH4, CYC1, DCK, AHSA1, PRDX3, TM9SF2, PDHA1, EXOSC7, GCN1, ARHGEF2, NUP160, HSPA4L, SND1, PLCG1, CDKAL1, COMMD2, ATXN2, NSMCE2, FASTKD5, STAT3, MRPS30, SDHA, TIAL1, NSF, RBM27, PDHB, NDUFB10, KDSR, ORC4, ABCF3, TIMM23, SEC24A, SQLE, PPA2, SURF4, CHD4, POLR1C, UBXN4, PRXL2A, GCAT, MPP2, PC, PRPF38B, HNRNPA3, PTK7, MRPL55, CALD1, SRSF1, TCF12, ANKHD1, RBMX, ACP2, QTRT2, WDR41, SARS2, HECTD1, COG5, FXR1, ATP6V0D1, CEP170, NIPSNAP2, GPN1, PSPC1, PRMT3, RBM25, SLMAP, CDC5L, H2AC17, DLG1, CHEK1, FHL1, HSPD1, FBXO22, KIF14, ATP6V1A, ADGRL2, PLAA, RAB7A, ABCB7, ARF3, OCRL, YWHAE, DTL, NOP2, KHNYN, HAX1, CSRP2, RNGTT, PTBP3, MRPS18B, DNPEP, RFC5, PIGT, EPB41, MRPL24, NDUFA10, LDHA, TNPO3, MTCH2, WDR77, ETFB, SCFD1, NUP214, IPO7, THUMPD3, PTGES2, EMC2, XXYLT1, PCBP2, PFKP, FARSA, CPVL, STAT5A, LRBA, TUBA4A, PDXDC1, EPRS1, MCM4, ACOT7, PLIN3, RNH1, PHB2, SLC12A9, CNOT1, CDK6, CBS, ALDH2, FOXO6, CAMK2D, NUP153, DNAJA1, SKIC3, SRSF3, SRP68, FTO, DSG2, FLOT1, NDUFS2, CFL1, CAPZA2, TTF2, RECQL, MIA3, DAG1, RPL32, SNX27, PTGFRN, RPS23, NDUFS1, SF3B2, MRPL22, KPRP, MAPRE2, PUF60, EXOC4, HNRNPA0, PPIL4, HYOU1, TUBB4B, LMF2, ATG3, TTC27, CDK5RAP3, USP7, HNRNPL, NDUFAF2, VAPA, NASP, COX7C, ATP6V1H, GTF3C1, PGRMC1, PPP6R3, BYSL, PALS2, RPS6KA3, TMCO1, TUT4, DDRGK1, SYAP1, SH3GLB2, ARFGAP1, FASTKD4, RAB1A, GPSM1, RABL3, FAM8A1, PSMA7, AMPD2, COASY, NUP58, IRS4, GPD2, OSBPL11, KIAA2013, TXN, RPL23, PSME3, LPCAT1, CADM1, FOXC1, NOM1, NDUFB4, RABGGTB, NDUFA13, CLUH, FOXK1, ZMPSTE24, FUBP1, RTRAF, TFIP11, AKAP12, ABCE1, VPS16, ESS2, PHF5A, MRPS28, PCYT1A, STAT1, TAGLN2, SPART, PDLIM5, EXOSC1, TACC1, NDUFS7, HSD17B12, CCDC51, HSPH1, CMTR1, PRKCI, SELENOS, CASK, ACSL4, CARM1, PIK3R4, GPX4, COLEC12, TIMM21, KNTC1, MRPS17, MON2, DNAJB6, CDC7, DCD, SNW1, HSD17B7, SF3B1, LCLAT1, LRRC59, VAT1, EXOSC10, L2HGDH, STX4, PIGS, DNAJC1, RBBP7, TRIM9, MASTL, NUDC, HOOK1, YTHDF2, HDLBP, QKI, PPP5C, PABPC1, YBX1, ATAD1, HNRNPA1, NDUFS3, DDB1, ADSS2, IPO4, KNL1, PCDH9, RBM22, CARMIL1, GCLM, CTSD, LSG1, DCAF7, XRCC5, UCHL5, GATAD2B, HNRNPM, TARS2, CIAO3, DSP, HSPA14, BCAP31, KIF22, ERLIN1, TRMT10C, MARK2, NCSTN, TOMM22, PM20D2, NOC4L, ATR, BTN2A1, EEA1, RMDN3, DNAJB1, SMC1A, ECI2, TOMM40, TIMM29, GSTM3, GPKOW, DDX3X, ZNG1B, DHCR7, IMPDH2, STARD7, TECR, HMGCS1, SRPRB, DARS2, SLC39A14, HDGF, GARS1, WDR18, RTCB, CNOT9, XPO6, NUDT16L1, UBA1, M6PR, SEC24B, RPL23A, AURKA, RPL22, KCTD6, GNA11, TRIM28, CLINT1, SDHB, GPRIN1, TBC1D15, NHERF2, SSR4, SIN3A, RPS5, WASHC2A, CCDC124, PDIA6, WNK1, RPS6, TRABD, PSMD3, ARL8B, QARS1, NCBP1, PELP1, SLC31A1, ATP6V1B2, ZC3H7B, TSPYL1, RUVBL1, LUC7L2, EEF1A1, SF3A3, ETFA, IGF2BP3, DNAJC10, PTPN11, NUDT11, MRPL58, EEF2, GOLGA3, RPL13, RRBP1, CEP55, ALYREF, SQSTM1, IKBKG, CBX3, NDUFA7, CORO1C, GFPT1, DARS1, STT3A, COPZ1, ARL6IP5, SEC13, CSNK2A2, POR, HSPA4, ARFGAP3, SCARB2, ATP5IF1, SYNCRIP, MAPK1, PPIL1, BRI3BP, ELP4, STT3B, SRGAP2, PARN, EXOC2, CNOT2, PSMA3, UBXN1, SERBP1, SPTBN1, POLR2H, MYBBP1A, LMNB2, RPSA, PGM3, SERINC1, HSPA1A, UBE2L3, CYFIP1, DPYSL3, RPL10, ANAPC7, DAP3, PCMT1, SSBP1, KDM3A, LGMN, PPM1F, MTOR, PHGDH, EIF3G, GRWD1, EIF4G3, PSMB1, DCTN1, SF3A1, ACTR1A, MRNIP, RCC1, RPS4X, PEX3, OSGEP, SRP54, BAG5, SLC25A5, WDR45B, SNRPA, HRAS, EFTUD2, TRMT61B, PSMA1, DBNL, ARL2, YME1L1, SETSIP, MID1, NPTN, BCCIP, NPEPPS, ITGA2, RAB35, ARFGAP2, EMD, GPX8, MRPL9, CDC42, GET3, CDK4, RANBP9, TOMM20, VPS45, RO60, GEMIN2, EIF3H, CCT3, PSMC4, FASN, PVR, PGRMC2, TUFM, UBE2J1, NUB1, TUBB6, METTL13, NOTCH2, CDK1, UBA6, ASNS, POLA2, RPS14, CHCHD3, SF1, IRAK1, LONP1, B4GAT1, EIF2B1, ARL1, TFRC, POLE3, NF1, ICMT, SMAP1, SNRNP200, TUBB2B, TRRAP, ZNF207, RPL11, DYNC1H1, TPR, BUB1B, FANCI, ALG1, RPL17, EIF4E2, NRDC, NUP54, NCKIPSD, CSDE1, SLC12A2, SEC23B, SLC19A1, PRDX6, HNRNPK, AMOT, SEH1L, PCYOX1, ANXA7, MAD2L1, NAMPT, DNM2, PPM1B, CPSF1, BOLA2B, HNRNPAB, NME2, CXADR, UQCC1, KLHDC2, SEC11A, KIF2C, GOLGB1, MAP7D3, RDH11, EXOSC8, ECPAS, TRMT1, HACD3, STK4, MRPS34, GNG5, HNRNPF, ATP1B3, ARPC1A, TCHP, WDR26, TMEM209, GALNT2, MTHFD1L, EPB41L2, BAIAP2L1, GLMN, RPL28, EIF3I, RAB18, HLA-B, CAPZB, KPNB1, SOAT1, RAN, AAMP, GLE1, DDX19A, TBCC, SLC37A4, RPL38, RPL6, KPNA1, TUBB8, ST13, BSG, CAP1, NCAPD3, DNAJC11, SERPINB6, PSME2, ATP5F1C, SIRT1, LMNA, CHMP1A, MTDH, ABCF2, NPLOC4, CPPED1, TRIR, ACSL1, GSPT1, AFG3L2, ETF1, ZW10, CD81, THOC3, MRPS31, GPN3, PTER, IPO9, GAPVD1, SORT1, SCO2, RPLP0, FKBP4, MAIP1, ZC3HAV1L, MCM3, VTI1B, ASPH, PSMC5, H3C12, TNPO1, DDX21, MTA2, HGS, TRAP1, GOPC, WDR5, SUCLA2, NRBP1, MRPS23, SHTN1, ATP5F1A, MFSD1, PITPNB, TSG101, FARSB, CCT8, HS2ST1, HSD17B4, COG1, KCTD12, SLC35B2, RPL13A, COPS6, KCTD5, PSMD10, KATNB1, RPS12, RIOK3, FKBP10, GNAI3, FLNA, HSPB1, PSMD11, HUWE1, CHAF1B, NCDN, RPS17, PIGK, LBR, ALDH18A1, CSNK2A1, MAP7D2, SEPTIN7, RPL7, CNOT3, YKT6, SIVA1, SNRNP40, EXOSC4, ELP6, SCARB1, YWHAQ, STX12, KRTAP13-2, RER1, MTHFD2, APOBEC3C, FHL2, NEK6, DOCK7, AIP, GNB2, TFCP2, MYH9, PWP1, ATPAF1, ARIH1, AAAS, CCNK, CCT5, RELA, GRSF1, CAD, PCNA, NCAPH, PFDN2, KRTAP11-1, PFKL, ERP44, PSMD9, RNPEP, TBL1XR1, HNRNPH3, EIF4B, CCT2, ACAD9, TSLIG3B, ZNF208, TXLNG, GLUL, TMED7, VBP1, POLR2B, RINT1, DLAT, CYP51A1, PPP6C, PTGES3, TMTC3, RPL31, STXBP3, DHX36, PRPS1, NUP205, PRMT1, RBM26, SRM, DCUN1D5, UBE4A, UBAP2L, EIF2B3, NUP88, ELOVL1, NUP50, DACH1, FBXO3, RPL5, MYL12B, MED23, PRKRA, GRB10, ERGIC1, MRPL28, PSMD8, PFAS, CARMIL2, EIF3B, TMX1, NUBP2, SSX2IP, NDUFS6, LTV1, SLC25A1, GTF3C5, EXOSC2, SMU1, CANX, RAB11B, ISOC1, SPATA7, MRPS22, PI4K2A, KPNA3, KTN1, TPM3, MLST8, PSMD6, XRCC3, CYCS, FAM91A1, RNF40, USP5, VARS1, PICALM, RTN4, GNAS, XPOT, RAP1B, NDUFA2, ACTR3, MELK, GPHN, CD276, GALNT1, XPO1, PELO, DHX30, ANKLE2, GFM1, CDC37, NDUFS4, PTCD3, CRKL, FNBP1, TSN, GANAB, RPL36A, DPYSL5, SEC22B, POLDIP3, PRPF4, EIF6, ALCAM, EIF3M, MAP2K3, PRDX4, COX4I1, VDAC3, MTG1, NDUFV1, WFS1, MAX, SFXN1, SRP9, PGK1, SLC5A6, RAB9A, XRN2, CDC50A, ZNF598, SLC25A13, ADSL, C1QBP, EIF4A1, CALU, LAMC1, LIN7C, CPSF2, ERO1A, TMEM33, TUBG1, BAX, OSBPL9, TMLHE, EIF3D, SPCS2, PPP1CB, PSMD1, SNX2, MDH1, ADO, RFT1, AP2M1, RAB3GAP1, LARP4, LANCL1, WDR73, EIF4G1, SNAP29, LARS1, RAB8B, RANGAP1, NELFB, PPP1R12A, MAT2A, VPS51, PPIB, GHDC, FLAD1, TIGAR, BTF3, TLE3, HAT1, ERLEC1, DLD, ARPC4, STX16, LOC102724023, MCU, PRKDC, ARAF, GNL3, ALG5, NR2F2, SYMPK, RPL3, MTARC2, MSI1, MRPL37, SLC7A1, PMM2, NCBP2, HELZ, RPL19, SNRPD2, CAST, HDAC2, SEPTIN2, ATP5PB, TCP1, BPNT1, DCTN2, BUB1, STOM, UGGT1, GMPPA, GATAD2A, PRPF40A, COMT, HOOK3, ZC3H14, ATL2, RPL34, FUNDC2, XPO4, ERGIC3, PRAF2, NECTIN2, SSR1, CTPS2, FERMT2, OSBPL8, MRPS2, PRORP, RAB1B, HSDL1, RPL35A, DNAJC9, GNA13, WASF1, UQCRC2, RPS16, APMAP, ZNF281, CD63, MRPS9, PSMD4, DDX17, NEK9, MRPL4, RPL26, YTHDF1, NDUFAF1, TCAF1, RAB6A, MAD1L1, TELO2, POLR2E, FKBP8, AUP1, DHX9, HSPBP1, PHB1, ALDH1B1, ARNT, CLTC, RAB12, RPL27, ZC3HC1, KHDRBS1, AHCY, RHEB, RPAP3, NUP93, PRPF6, NCAPG, SCRIB, VIM
